Gene lists read by software from the paper's tables and supplementary files (Rummagene). Names were converted to human gene symbols, whatever the organism studied; row order is not kept.

Genes (1446): PAK6, FRK, CHRNA1, TSHR, BTK, NPY1R, SCNN1A, SULT1A1, LATS2, BRD7, MARK4, EDNRA, SCN4A, ACP3, CENPE, ADAMTS5, GABRP, MAP3K19, CACNA1H, CA1, PTGER3, FBP1, MMP2, ATP4B, LGALS4, HPSE, DAPK1, MAOB, PI4KB, ACVR1, LGMN, HDAC3, NR1I3, CFD, TNNC1, MAPKAPK2, PSMB9, GRK7, AOC1, HLA-A, EPHB2, CASP7, ELANE, ICAM1, CCR1, CDKL1, SLC5A11, ABL2, IDO1, MMP26, DCLK2, MAP4K3, GSTM1, KCNMA1, LGALS9, PRKAA1, TXK, MAP3K15, CACNA1B, HIF1A, HLA-DRB3, CCR8, XDH, MRGPRX2, SCN2A, CBFB, CDK15, MYLK4, PLK4, HTR1E, NR3C1, ADCY5, MAP3K3, SCN8A, GABRA5, PNP, SLCO2B1, POLA1, PDE4D, SLCO1B3, IDE, F12, CRHBP, PPIB, DNMT1, SMG1, SLC15A2, PKM, FGFR2, VEGFA, ITGB3, ERBB2, HUNK, CDC7, AGPAT2, MAP2K4, CSNK2A1, CHIT1, COMT, GRK4, MAP3K6, SLC1A3, SLC5A7, UTS2R, PPP2CA, ESRRG, CD2, PREP, SNRK, TYRO3, LACTB, PIK3C3, CFTR, DPP4, C3, CCR4, PLA2G4A, BUB1, MCHR2, PIK3C2B, MANBA, DRD5, NTSR1, CYP24A1, EPHB4, AAK1, ITGAV, CPT1A, ADRB3, PIK3CB, MAP3K2, XPNPEP2, PRSS1, ABCC5, GRIK1, MAPK12, ATP1A2, EIF2AK2, BRSK1, OPRD1, CES2, NFE2L2, ADH1B, NOD1, GRM6, MAP3K7, HCN1, NISCH, GALE, AKR1C2, CSNK1D, GRM3, GABRA2, ESR2, CASP10, MPI, RIPK1, SRC, KLK3, NR1D1, LIPE, RAMP1, CYP26A1, EIF2AK1, LARS1, FFAR2, MAOA, ADRA2A, PTK6, SUCNR1, LHCGR, ITPR2, KCNN1, GRK2, SBK1, GALR2, ELOVL6, DRD3, PLA2G7, CA9, CXCR5, SLC6A5, FLT1, S1PR4, PTGER4, CDK11A, CCR6, GC, TOP2B, TAOK2, GSTA1, MAPKAPK3, CSNK1E, CPB2, PTPN9, BMX, ALPI, PSMB5, DNASE1, SGK3, SLK, ACACA, BACE1, BMPR1B, SLC18A2, STAT6, UGT2B7, SI, MAST1, MPO, STS, KIT, MAPK8, SUV39H1, PRKCQ, GABRA6, SRD5A1, PI4K2B, PDE10A, CDK17, ALOX5, PRKAA2, SCN1A, IL2RA, ITGB1, CAMKK2, CAMK2D, MAP4K4, PTGDR2, CX3CR1, AOX1, GAK, MGAT1, EDNRB, CA2, POLG, ALK, SOAT1, GABRR1, DPP8, CA7, LSS, NEK11, ADAMTS1, PTH1R, TLR8, SRMS, MMP15, HSP90AB1, WEE2, HDAC7, SELP, HTR2B, EEF2K, APEX1, KCNH2, ADRA1D, PLA2G4C, CYP2A6, SERPINE1, PRKCG, CASP1, GRB2, NR5A2, FAAH, TK1, ADH1C, TH, GGH, TMPRSS15, DHCR7, PLA2G2E, IRAK4, CDC42BPA, PRKCD, MAP2, GRK5, GRK1, OPRM1, CRHR1, GSK3A, GCKR, PRKCA, HRH2, HCAR3, CASP8, GSR, AVPR1A, RAMP3, FPGS, NAMPT, GLA, MC4R, ITPR1, SIK3, TPP2, APOB, PLK1, CMA1, FDFT1, IL6, GRIA3, CASP2, RRM2, PRMT1, STK32B, BACE2, LPAR4, PLA2G6, SRPK2, P2RX2, PASK, PRKCI, SLC16A3, NAAA, CA12, PAK5, ABCC9, ADORA2B, DDR2, CPT2, STK35, DSTYK, CIT, HRH3, CA13, LTA4H, SCN11A, MAP2K1, CLK3, PSMB10, SLC9A1, SETD7, SIRT3, CASP9, APLNR, GAPDH, VIPR2, HRH4, TIE1, FXYD2, PLA2G10, SLC6A2, PBK, NUAK1, PAK3, PIN1, ACE2, STK3, RPS6KA6, UGCG, COQ8B, NR1H3, SCD, S1PR3, STK24, AURKB, TPMT, PIK3R1, PLCG1, F13A1, S1PR1, HTR3C, EPHA4, GART, CSK, ASIC3, HPD, ST14, NMUR1, PGR, PIK3CD, BMP2K, LDHB, NEK9, GRIK3, SPTLC2, AMY2A, RIPK4, NEK5, GBA1, HIPK2, BMP1, NQO1, PPARA, AGTR2, PSEN1, PPIA, SOAT2, EPHA8, RYR1, PIK3CG, FGF2, NEK1, SLC6A12, BMPR1A, NTRK2, TRPV4, ALOX15, ICMT, PDE4C, DNTT, BCL2, PTPN4, SYK, BDKRB2, SLC33A1, GSTM2, DCLK1, TSPO, CYSLTR2, CLK4, HNF4A, GRM5, AXL, STK38L, FARS2, KCNN4, MMP7, CDK11B, MAG, MMP1, MMP25, CDK2, SORD, DAGLA, SRD5A2, CTSD, RELA, JUN, MAPK14, CTSK, TNFRSF10A, SENP8, ATP1A4, HDAC10, MATK, DMPK, TSSK1B, MME, SLC46A1, EGLN2, RIOK3, MARK2, PRKAB1, HTR6, TRPM6, PRKDC, MAP3K1, P2RX1, IGFBP2, HASPIN, NMUR2, CDKL2, CYP2C19, GPR17, KISS1R, OPRL1, TGM1, PDGFRB, CNR2, TRPC6, BCHE, FGF1, RNPEP, CTSV, KCNJ1, CA3, F10, PDGFRA, CPN1, P2RY4, TGM2, DAGLB, INSRR, MARK3, UBA1, MYLK2, SLCO4C1, OXER1, PHKG1, GALR1, PTGER1, LYN, GABRR3, NPFFR1, CTRL, GSTK1, ADK, GSTO1, TUBB4B, AKT3, SLC16A1, RORA, PI4KA, KCNK3, F2R, KLKB1, MTNR1B, CACNA1G, TLR4, CDK4, OXSR1, CHRNA3, QRFPR, KDR, AKT2, ACR, CHRNB2, HDAC2, AKT1, PTK2, CHRNA2, ELOVL3, AVPR2, NEK2, SRPK3, HTR7, MSR1, CTSC, TPSAB1, P2RY11, ENPP1, FAP, TACR2, MGAM, CTSL, MAPKAPK5, PLD1, HPRT1, AKR1B1, F2, PAK2, GABRA3, RARB, GRIN2B, GABRE, STAT5B, FOLR2, GABRA4, GRK6, MAP3K9, NFKB1, PTPRF, MTNR1A, HDAC1, HTR5A, F11, RNASEH1, FASN, MAP3K12, ROCK2, GABRG1, PTP4A3, PSMB8, MMP17, DPP9, PGF, BRSK2, F2RL3, GSK3B, EPHB6, MELK, EBPL, CACNA1C, CALCRL, LGALS3, CAMK2G, TYMS, EPHA5, MST1R, STK11, PAK1, CCL2, EPHB3, SMPD1, PRKACB, HTR4, IMPDH1, CAMK1D, METAP2, TRPV3, CHRM2, PIP4K2B, DYRK1A, PDE1A, HTR3D, FER, PDE11A, TUBB8, TAOK3, MAPK9, MYLK, STK25, MAPK1, TLK1, EPHA3, MAP2K5, MLNR, CCR5, MGLL, CYP1B1, NUAK2, PTPN7, PDK1, CA6, ADORA2A, SQLE, DCPS, CYP51A1, CTSH, KCNB2, GSTA2, HEXA, CACNA1S, CYP2D6, P2RX7, LPAR5, TGFB1, BIRC3, IGFBP4, ERG, ADAM9, MDM2, CES1, SLC2A1, HNMT, TYK2, NQO2, SLC22A1, PSMB1, LPAR2, PPARD, S1PR5, PNMT, P2RX3, CCR3, NPSR1, ACVR2A, TPH2, NPY5R, LIPG, PLA2G2F, HTR3E, SBK3, SLC22A2, RPS6KA4, QDPR, ABCB11, RAPGEF4, PPID, ULK2, PDE8B, ATP1B1, PLAUR, CAMK2A, CBR1, DRD1, MAP3K13, FES, SLC29A1, SSTR2, PRSS8, TEC, GRIN2A, AHR, FOLR1, CTSS, ESRRA, MPL, CSNK1G2, CYP3A4, DGAT1, LIG1, BHMT, LNPEP, MMP13, ANPEP, ADH1A, MAK, RPS6KA3, CYP17A1, NPY4R, PRKG1, UBE2N, FCGR1A, CYP2J2, METAP1, P2RY2, KCNQ1, MTAP, RXRA, PRSS2, ABCG2, C3AR1, HSD3B1, ULK1, CDC42BPB, CYP2C9, CXCR3, F2RL1, KYNU, BLK, RXRB, HCN4, INMT, PTPN6, OXTR, ALPG, PRKCB, MYO3A, ITGA2B, TGM6, PRKCE, MAP4K5, DBH, STK39, CHRM1, CAMKK1, TUBA4A, CASR, SERPINC1, DYRK2, BAX, ITGA3, PIM1, WNK3, REN, EGLN1, CHRM5, PDF, TAAR1, IGFBP5, CHRNA9, SRPK1, SCN9A, CILK1, KAT2A, NOS3, GRIK4, GPR18, MERTK, CXCR2, GRM7, JAK3, STK33, MMP3, SLC6A3, MMP14, NOS2, DUT, CXCR1, F9, HRAS, CDK19, NGFR, DNMT3A, PCK1, F3, CCND1, PDK2, MTTP, TSSK2, MCHR1, SLC10A1, CD22, HTR1A, KCNJ5, HIPK4, IKBKE, MET, HPN, KLK7, DPP7, EHMT1, LDHA, ATR, ATF1, STK17A, PIP5K1C, AANAT, ENPP2, GPR55, CHRM4, NOS1, SSTR3, CAMK1G, STK32A, IGF1R, HIPK3, CYP11B2, CALCA, SPHK2, PTGFR, CCR2, CACNA2D2, THRA, YES1, PEPD, PLAT, LATS1, ABCC2, ACACB, ALDH3A1, UCHL3, PTGS2, PLA2G1B, SLC15A1, NR1D2, CLK2, AKR1C1, VDR, MAP2K6, GRM4, ANKK1, NTRK3, LPL, SMS, APP, RET, HDAC9, TBXA2R, TRPA1, CDK16, MAPK15, GRM8, CDC25C, GRPR, CHRNA7, FDPS, TLR9, TGM3, GNRHR, TRPV1, OPRK1, PKD2, PRKX, SLC6A9, GHRHR, FABP3, PYGM, MMEL1, TOP2A, CYP2B6, CAMK1, CSNK1G1, MAPT, INSR, EPHA2, CTSZ, HSD17B2, MAPK7, SCARB1, GANC, S1PR2, ADORA3, OGT, P2RY1, ECE1, PRP4K, GCK, CDC42BPG, SPTLC1, EPRS1, F7, MARK1, PDE1B, PYGL, CPT1B, CELA1, NR3C2, UPP1, CHUK, FYN, PTGS1, MUSK, ACLY, KLK1, CCRL2, RIOK2, RGS4, CHIA, GLRA1, DPEP1, KCNQ4, ABCC1, PDE5A, ROS1, STK10, JAK1, PPIC, MCOLN3, TRPM8, FURIN, ADRB2, PFKFB3, KCNE1, DRD2, CASK, CHRNA4, LRRK2, SHBG, CXCR4, TP53, GPR35, PRKD1, VRK2, PRTN3, MINK1, SLC12A5, FSHR, AKR1A1, SLC22A12, CSF1R, SUPV3L1, TRHR, POLB, AKR1B10, ADAMTS4, MAP4K2, TGFBR1, PIK3CA, ALPL, ADH5, SLC6A7, EPHA1, BRS3, IRAK3, CNR1, SLC6A4, CAMK2B, BDKRB1, SIK2, GZMB, SMPD2, ILK, EP300, KLK5, AADAT, TNK2, GRIA4, HIPK1, TNFRSF1A, HCRTR2, LTK, SLC22A3, TUBA1A, TUBB1, RNASEL, NR1I2, KCNK9, TBXAS1, HSPA5, PTPN1, EPHB1, GRIN3B, MC1R, MAPK13, NCEH1, HTR1B, HPGDS, HSD11B1, ENGASE, ADRB1, CFB, TPH1, PPP3CA, FPR2, KEAP1, CARM1, FCGRT, LPAR3, PLAU, MRGPRX1, PARP1, GABRQ, CHRM3, GPBAR1, ATP4A, LPAR6, CHEK2, MMP10, RPS6KA1, SPHK1, NEU4, SLC18A3, TEK, PRKACA, FFAR4, PDE3A, FABP2, PLK3, AOC3, CDKL3, BBOX1, CAPN1, NLK, PTPRC, TLR7, C5AR1, MAP3K4, DHFR, SSTR4, KCNK2, GCGR, JAK2, SLC28A2, MMP16, FKBP1A, PHKG2, SLC5A2, ADAM33, LDLR, PDE7A, HCRTR1, SIGMAR1, MAPK11, NTSR2, ADA, THRB, C1R, CTNNB1, MAP3K11, NR2C2, PDE2A, SSTR1, ACP1, RAP1A, TLR2, CDK3, LGALS8, NPC1L1, CREBBP, C1S, MC5R, PROKR1, GRK3, GLP1R, SORT1, FUT6, CDK14, ALDH5A1, SLC6A1, NIM1K, SELE, HDAC11, GRIK2, BMPR2, SLC19A1, CA4, GLO1, RIOK1, PRKD3, ADRA2C, MAP2K2, ROCK1, HTR2A, GABRB3, PIM3, PGD, ADH7, STK16, KCNJ11, CDK7, SIRT2, RORB, TYMP, RARG, PTK2B, PTGES, SGK2, CCR9, TERT, ATP1A1, TYR, TTK, ZAP70, ADRA1A, FGFR3, SLC47A1, NOD2, CDK1, HDAC8, PDE9A, DYRK3, NR1H4, IGFBP3, CASP5, CTSA, CALM1, DYRK1B, PLA2G5, SLC47A2, CTSB, CA5B, KCNQ2, RCE1, NPBWR1, CTSG, ABAT, CLK1, FKBP4, MAP4K1, MC3R, CXCL8, ADAM10, MIF, ABL1, DUSP1, TACR1, MMP9, PRNP, PTGER2, FPR1, CYP11B1, SELL, GAA, CAMK4, GRIA1, FLT4, CASP3, ADCY1, HMGCR, TACR3, ATP1B3, GALR3, TESK1, EHMT2, CTSF, HTR1D, ITGAL, PTGES2, BCL2L1, SLC10A2, IKBKB, TGFBR2, NEK3, KIF11, CAPN2, FOLH1, SIK1, ADRA1B, DCK, PTPN11, CSNK2A2, CCKAR, ADORA1, PGC, ALOX5AP, P2RX4, P2RY14, NEK6, HPGD, ACKR3, RPS6KB1, ITK, HTR3A, FN1, TNNI3K, CDK8, PIK3C2G, UMPS, LIMK1, PDPK1, FGFR1, PSMB2, CDK5, SLC1A2, RPS6KB2, DAPK3, FGFR4, PLA2G2A, TNK1, MAP3K10, GPR39, SLCO2A1, STK32C, IGFBP6, CSNK1A1, QPCT, ALDH2, CDA, ULK3, XIAP, CCKBR, ODC1, NTRK1, CYSLTR1, EGFR, CDC25A, PTPN12, DHODH, RXRG, P2RY12, RORC, ALOX12, ECE2, AURKA, RARA, ITPR3, FGR, KLK14, ACVR2B, GUSB, GRIN1, SFRP1, PAK4, PDE4B, PTPN13, ABCB1, COQ8A, TNF, CPB1, IL2, PTGDR, SCD5, CDK18, TRPC3, SMO, NR5A1, RPS6KA5, PRKG2, MAP3K20, SLCO1B1, ATM, EPHA6, NPY2R, ACVR1B, ACE, EPHA7, NMBR, DAO, LCK, CYP19A1, HCK, ITGA5, GRM2, ADRA2B, GPER1, MAP3K8, ADAM17, STAT3, MKNK1, PTAFR, SSTR5, CACNA1D, EBP, CHEK1, BRAF, SLC1A1, IRAK1, MMP12, AR, AURKC, GPR119, PIP4K2C, STK26, KCNA3, EGLN3, CSNK1G3, SRM, NEK7, GGPS1, CETP, MVD, PKMYT1, KDM1A, MAP2K7, SULT1E1, BCL2A1, HSD11B2, GABBR1, GANAB, RPS6KA2, MAP3K14, IMPDH2, TDP1, PRKCZ, CYP1A1, MCL1, PRKD2, MLYCD, FABP4, GIPR, KMO, FPR3, PTGIR, TK2, AGTR1, DDO, NEK4, DPYD, SGK1, PDE3B, SCN3A, LIPC, GABRR2, CPA1, TBK1, TTR, ADCYAP1R1, BCR, EIF2AK4, CA5A, GRIK5, CSNK1A1L, GABRA1, PARP2, SCN10A, MMP11, DRD4, GRIA2, MAPK10, CD4, TAOK1, MMP8, CYP27B1, PDE7B, DNMT3B, STK17B, MAPK3, PLG, RIPK2, CDK13, NAT1, CDC25B, HSD17B7, SIRT1, PLK2, ESRRB, HTR1F, AHCY, PGA5, PDE1C, WEE1, GABBR2, HCAR2, ACHE, HSD17B3, DYRK4, PDE6A, GHSR, CYP2C8, CDK9, RAF1, PPARG, HDAC4, HSD17B1, DDR1, PADI4, CASP6, ME1, MKNK2, ALB, SLC5A1, PKN1, EPHX1, STK38, HDAC5, CACNA1I, HDAC6, KCNN3, LTB4R2, STK4, PIP5K1A, SLC8A1, LIMK2, SLC27A4, PDE8A, CACNA2D1, ASIC1, TUBB3, SCN5A, MYLK3, MAP2K3, KCNN2, PDE4A, MGMT, PRKCH, SLC22A8, FNTA, PTPN5, HRH1, CASP4, FFAR1, P2RY6, PNLIP, HSPA8, G6PC1, DAPK2, PTPRG, SLC22A6, GSTP1, CHKA, FLT3, ATIC, PTPRB, CYP1A2, PIM2, HLA-DRB1, GRM1, STK36, RASGRP3, MAP3K5, DCLK3, NR1H2, ERBB3, DUSP3, KCNA5, TNIK, LTB4R, PARP3, ITGA4, AVPR1B, IGFBP1, ACVRL1, CDK6, ABCC8, NMT1, CCNA2, NPFFR2, CA14, PLA2G2D, STAT1, PTPRA, PKN2, LGALS1, GPR183, HTR2C, PHOSPHO1, TLK2, MYO3B, LPAR1, PROC, PLD2, SLC22A11, PTGDS, MAPK6, EPHX2, CTSE, AKR1C3, PTPN2, MTOR, ERBB4, ESR1, CHRNA10
Column: DataSheet1.csv--Main_gene

Paper: PMC12370643
